Paper: PMC10768084
Gene lists read by software from the paper's tables and supplementary files (Rummagene). Names were converted to human gene symbols, whatever the organism studied; row order is not kept.

Column: 12917_2023_Article_3852.nxml--Name
Caption: The animal blood samples were collected at 7, **1**  The sequences of primers used in this studymeqgBGAPDHPRNPIFNLR1FN1CTSDCD79BIL2RAMAVSSTAT1STAT3
Genes (10): CD79B, CTSD, FN1, GAPDH, IFNLR1, IL2RA, MAVS, PRNP, STAT1, STAT3
